Paper: PMC13703643
Gene lists read by software from the paper's tables and supplementary files (Rummagene). Names were converted to human gene symbols, whatever the organism studied; row order is not kept.

Column: v1.xml-Table_2-Myokine
Genes (5): IL10 FGF21 SPARC AGXT2 IL15
